Paper: PMC9500782
Source: Rummagene, which extracts columns of genes from supplementary tables. Genes are given as human symbols even where the study used another organism, and not in the table's order.

Column: life-12-01317.nxml--Official
Caption: motif chemokine ligand-5 (CCL5), IL-1β, IL-1α, and DExD/H-box helicase 58 (DDX58), as shown in **Table 4**  Summary of Human and Adaptive Immunity Response pathway results. HBE cells under ALI conditions for 21 days were treated with 50 ng/mL of recombinant SARS-CoV-2 Spike protein for 4 h. Cells were harvested and processed for RNA extractions and PCR arrays in six-plicates. Fold changes were calculated using the 2–∆∆Ct formula, using a CT cutoff set to 35. Data normalization was done using the geometric means of all three housekeeping genes beta2-microglobulin (B2M), glyceraldehyde-3-phosphate dehydrogenase (GAPDH), and Ribosomal protein lateral stalk subunit P0 (RPLP0). The table shows the top ten genes with statistically significant fold regulation greater than, 2.5Fold RegulationMX1CXCL10CCL5IL-1βIL-1αDDX58HLA-ASTAT1CD14
Genes (8): ASCL1, CLDND1, RPLP0, ACE2, GAPDH, MUC5AC, SCGB1A1, FOXJ1

Column: life-12-01317.nxml--Gene
Genes (7): HLA-A, MX1, STAT1, CD14, RIGI, CCL5, CXCL10
